Gene lists read by software from the paper's tables and supplementary files (Rummagene). Names were converted to human gene symbols, whatever the organism studied; row order is not kept.

Genes (47): CBS, FBXL19, NCR3, ISYNA1, PPM1A, ATP6V0A1, VIT, NPM3, AP2M1, CFB, GCH1, C4A, SCCPDH, STK39, DARS1, NDC1, LLGL1, SLC2A13, DDX39B, LMNA, MCCC1, PLEKHH3, SLC6A13, NLRC4, CD38, PAM, CAMK2D, SLC4A11, SIGLEC1, SHBG, PITPNM2, SORBS3, SYNE1, NSF, FCGR2A, EPB41, VARS1, PTPRN2, ZNF646, RAB29, CYP1A1, LRRC1, TPP2, GNAO1, PDE4D, PSMB9, SYT11
Column: 41531_2020_143_MOESM3_ESM.xlsx-Sheet1-Human
Caption: pathways misregulated in human α-synuclein transgenic flies was large (Fig. 1, Supplementary Figs. 1, **2**)  Supplementary data 2

Paper: PMC7732845
